Source: Rummagene, which extracts columns of genes from supplementary tables. Genes are given as human symbols even where the study used another organism, and not in the table's order.

Genes (326): ABCA2, ABCB9, ABR, ACP2, ADGRG1, ADORA2B, ADRM1, AHNAK, AHNAK2, ALDH3B1, ALKBH5, ANAPC13, ANO1, AOPEP, AP5S1, APC2, ARHGAP1, ARL10, ARRDC1, ASPG, ASTN2, ATG16L2, AZIN1, BAG3, BICD2, BLOC1S2, BRMS1L, C12orf57, C2CD3, C7orf57, C8G, CACNA1B, CACNA2D4, CAMK2B, CAPN1, CARD10, CARS2, CCDC88C, CDC42BPG, CDH4, CELSR1, CELSR2, CEMIP, CFL1, CHCHD6, CHLSN, CIAO2B, CLK3, CNNM4, COL27A1, CORO2A, CRPPA, CRTC1, CSF1, CSK, CTSL, CUL5, CYP2W1, CYSRT1, DAB2IP, DBNL, DCHS1, DDB2, DDX31, DEGS2, DENND3, DEPTOR, DISP2, DKK3, DLG5, DLGAP4, DLK2, DLL4, DNAAF1, DNM1, DOLK, DSCAML1, DUSP14, DYSF, EDC4, EDEM2, EEIG1, EEPD1, EGFR, EHD2, EHMT1, EIF2S2, ENTPD8, EPHB3, EPS8, ESRP2, ETNK1, EXD3, FA2H, FAAP20, FAM43A, FANCI, FBXL14, FBXW5, FERMT1, FGD3, FHAD1, FITM2, FLII, FOXK1, FRMD5, GALNT12, GALNT2, GAS7, GGT6, GIT1, GJD3, GNAS, GNB1L, GPR3, GRAMD4, GRB7, GSDMD, GSS, HAGH, HDAC4, HOXA7, HS6ST1, ING1, INO80, INPP5A, INTS1, IPMK, IPPK, ISCA1, ISYNA1, ITGB4, ITPKA, JAG2, KCNH4, KCNK7, KCP, KDM6B, KRT16, KRT33A, KRTAP1-5, LAMA5, LASP1, LEO1, LFNG, LLGL1, LOXL1, LRP5, LRRC26, LRRC8A, LTBP3, LTBR, LY6D, MAB21L4, MACROD1, MAD1L1, MAN1B1, MAP2K3, MARVELD1, MATN4, MB21D2, MEAK7, MED15, MED24, MEGF6, MLLT6, MMP24, MMRN2, MOB2, MROH6, MTA1, MTCL2, MUC6, MYH9, MYLK, MYO18A, MYO1D, MYO5C, NBEAL2, NCOR2, NDOR1, NECAB3, NECTIN1, NECTIN4, NIBAN2, NIN, NKAIN4, NLRX1, NOTCH1, NRARP, NRBP2, NTSR1, NXN, P3H4, PAK6, PANK2, PARD6G, PCDH1, PCNA, PCSK6, PDE4DIP, PDGFA, PEDS1-UBE2V1, PELO, PFKFB3, PHLDA3, PKM, PLA2G4F, PLCD3, PLEC, PLEKHA7, PLK3, PML, PNKD, PPDPF, PPP1R3D, PRODH, PSTPIP1, PTGES, PTK6, PTPRF, QSOX2, RABL6, RALGDS, RANGAP1, RAP2B, RAPGEF1, RAPGEFL1, RARA, RARG, RASSF10, RASSF5, RB1CC1, RBM38, RERE, RFX2, RIN1, RNF187, ROR2, RPH3AL, RRS1, RTEL1, RTL10, RXRA, S100A16, SCHIP1, SCNN1A, SEC16A, SEMA4B, SERGEF, SFRP4, SH2D4B, SH3GLB2, SLC22A3, SLC25A28, SLC25A42, SLC29A3, SLC37A2, SLC41A3, SLCO3A1, SLX4IP, SMARCD3, SNX30, SOX12, SOX15, SPTBN2, SPTBN5, SRC, SSPN, STX6, SULF2, SUN1, SURF1, SYN3, SYS1, SYT12, SYT15, SYT8, TAX1BP3, TBC1D3, TBCD, TBL3, TCAP, TCEA2, TEAD3, TFDP1, TGM1, TK2, TLE5, TMEM242, TMEM40, TNS4, TOM1L2, TOMM20L, TONSL, TP73, TPD52L2, TPRN, TRAF4, TRIAP1, TRIM14, TRMT112, TRUB2, TSPAN14, TSSC4, TUBB4B, UFSP2, UMODL1, UNC13A, UQCC1, VAV2, VDR, VPS18, VWA1, VWF, WDR81, WFDC5, WHRN, WWOX, XKR4, ZFP3, ZHX2, ZMIZ2, ZNF219, ZNF430, ZNF512B
Column: oncotarget-03-132-s003.xls-p63_p53mut_Tus-Symbol
Caption: -1649- or down -1644- regulated, by using a relatively stringent cut-off ratio of 1.5-fold (**Supplementary Table 3**)

Genes (1299): AAK1, AAMP, ABHD18, ABHD3, ABHD4, ABHD5, ABRAXAS1, ABTB1, ABTB2, ACD, ACKR3, ACLY, ACOX3, ACSF2, ACSL1, ACTR1B, ADA, ADAM8, ADAMTSL5, ADCY4, ADIPOR2, ADPRM, ADRB2, AGTRAP, AHCYL1, AIDA, AK3, AKAP12, AKAP13, AKAP17A, AKAP8L, AKR1D1, ALDH2, ALDH3B2, ALDH6A1, ALDOC, ALOX12B, ALPK1, AMTN, ANG, ANKRA2, ANKRD30B, ANKRD9, ANO9, ANXA3, AOPEP, AP5Z1, APBA3, APOBEC3A, APOBEC3B, APOBEC3C, APOE, AQP3, ARG2, ARHGAP30, ARHGEF18, ARHGEF5, ARID3A, ARID3B, ARIH1, ARL16, ARL8B, ARNT, ARRDC1, ARSI, ARTN, ASMTL, ATG101, ATG16L2, ATG2A, ATOSB, ATP13A2, ATP2B4, ATP5MK, ATP6V0B, ATP6V1B2, AVL9, AVPI1, AXL, B3GALT4, B3GNT5, B3GNT8, B4GALT3, BACC1, BAIAP2L1, BAIAP2L2, BASP1, BBC3, BCL2L2, BCL3, BCL9L, BDKRB1, BEND7, BET1L, BEX2, BEX4, BHLHE40, BIK, BLZF1, BMP2, BRI3, BSDC1, BTG1, BTG3, C10orf105, C11orf68, C12orf76, C18orf21, C1QTNF12, C1orf174, C1orf50, C1orf54, C2CD2, C2orf69, C3orf52, C9orf72, CA11, CA5B, CACNG1, CALCOCO2, CALU, CAMK2A, CAMK2N1, CAPG, CAPN12, CAPN14, CAPNS1, CAPNS2, CARD10, CARS1, CATSPER2, CBLB, CBLC, CBX4, CBX6, CCBE1, CCDC12, CCDC125, CCDC127, CCDC146, CCDC24, CCDC28A, CCDC33, CCDC85B, CCDC88B, CCDC93, CCL17, CCL2, CCL20, CCL22, CCL7, CCND2, CCNDBP1, CCNL1, CCNT1, CCSER2, CD276, CD46, CD55, CD58, CD68, CD70, CD82, CD83, CD9, CDA, CDAN1, CDC42BPB, CDC42EP5, CDCP1, CDH3, CDK7, CDK9, CDKN1A, CDKN1C, CDKN2B, CDRT4, CEBPB, CEBPD, CEBPG, CEL, CENPW, CEP104, CEP19, CEP95, CERS5, CFAP418, CFAP45, CFB, CGB5, CGN, CGNL1, CH25H, CHCHD6, CHD2, CHD9, CHIC2, CHPF, CIB1, CIMAP1B, CIRSR, CITED4, CLASP1, CLASRP, CLCN6, CLDN7, CLDND2, CLIC3, CLIP2, CLK1, CLK3, CLN8, CLTB, CMTM7, CMTM8, CNOT12, COL1A1, COL22A1, COL27A1, COMTD1, CORO2A, CORO6, COX19, CPD, CPEB4, CPNE1, CPXM2, CRABP2, CREB1, CREBRF, CRTAC1, CRTC2, CRY2, CRYAB, CSAD, CSF2, CSNK1D, CSNK1G2, CSNK2A2, CSRNP1, CSRP1, CST5, CSTA, CTIF, CTSK, CX3CL1, CXorf38, CYB561A3, CYB561D1, CYB5R1, CYP1A1, CYP1B1, CYP24A1, CYP27B1, CYP2S1, CYP3A5, CYP4F11, CYP51A1, CYRIA, CYSTM1, CYTH1, CYTH2, CYTH3, DAG1, DAPK2, DAPK3, DAPP1, DBP, DCAF10, DCAF11, DCAKD, DCP1A, DCP2, DCUN1D3, DCXR, DDAH2, DDIT3, DDIT4, DDR1, DDX51, DEDD2, DEFB1, DENND2C, DENND3, DENND4B, DENND4C, DEPP1, DGAT1, DGCR2, DHCR7, DHPS, DHRS3, DIPK2A, DMBX1, DNAJB1, DNAJB2, DNAJB9, DNAJC28, DOCK6, DPEP2, DPF2, DPP7, DRAM1, DRD4, DTX2, DUOXA2, DUSP16, DUSP19, DUSP5, DUSP8, DVL2, DVL3, EBI3, EBP, ECM1, EDEM1, EEF1A2, EFEMP2, EFNA1, EFNB1, EFNB3, EHBP1L1, EID2B, EIF1, EIF1B, EIF4EBP1, ELF3, ELF4, ELOVL5, ELP2, EML2, EMP3, ENO2, ENTPD4, EOLA1, EOLA2, EPHA2, ERAP2, ESCO1, ESPN, ESRRA, ETNK1, ETNK2, ETV4, EVA1B, EVL, EXTL3, FA2H, FABP4, FAM107B, FAM110A, FAM117A, FAM131A, FAM168B, FAM171A1, FAM209B, FAM50A, FAM53C, FAM89B, FANCE, FASN, FBRS, FBXL12, FBXL16, FBXW5, FCRLA, FDFT1, FDPS, FEM1B, FEM1C, FFAR2, FGD4, FGD6, FGFBP1, FHIP2B, FHL3, FHOD1, FKBP14, FKBP1B, FLOT1, FMC1, FNBP4, FOXD1, FOXD2, FOXJ1, FOXK1, FOXN3, FRK, FRMD8, FSTL3, FXYD3, FXYD5, GAA, GABARAPL1, GABARAPL2, GABBR1, GABPB1, GABPB2, GABRP, GAD1, GADD45A, GADD45B, GALK1, GALNT11, GALNT12, GALNT5, GALR2, GAST, GATAD2B, GBP2, GBP4, GCC1, GCH1, GCHFR, GCNT3, GDI1, GFOD1, GFPT2, GGA2, GIT1, GJB4, GLUD1, GM2A, GNA15, GNB1L, GNB2, GNG4, GNL1, GOLGA2, GOLPH3L, GPC4, GPR37L1, GPRC5C, GPX4, GRAMD1A, GRAMD1C, GRAMD2B, GRB7, GRIN3B, GRINA, GRPEL2, GSDMB, GSK3B, GSTM1, GSTM2, GTF2IRD1, GTF2IRD2B, GTPBP1, H1-0, H1-10, H2AC25, H2AC8, HABP4, HAMP, HAPLN3, HAS3, HAUS4, HBP1, HCAR2, HCFC1R1, HEBP1, HFE, HGS, HIVEP1, HLA-B, HLA-E, HLA-F, HLA-G, HMBOX1, HMGCR, HMGCS1, HNRNPA2B1, HNRNPC, HNRNPDL, HOMER2, HOMER3, HOOK2, HOXD11, HRK, HS3ST2, HSD17B7, HSD17B8, HSDL1, HSF2BP, HSPB8, HYPK, ICAM1, IDI1, IDO1, IDS, IER5L, IFFO2, IFI27L1, IFNGR2, IFRD1, IGBP1, IGF2BP2, IGFBP4, IGFL1, IGFN1, IGIP, IL1A, IL1B, IL23A, IL32, IL36G, ILRUN, INF2, INO80C, INPP4B, INSIG1, IPO13, IRAK2, IRAK4, IRF2BPL, IRF3, IRF6, IRS2, IRX2, IRX4, ISG20, ISLR2, ITGA5, ITGB7, ITPKC, ITPRIP, JOSD1, KANK2, KCNK5, KCTD10, KDM6B, KDSR, KHDC4, KHNYN, KIAA0513, KIF13B, KIF1B, KIF3C, KLC3, KLF13, KLF9, KLHDC8B, KLHL21, KLHL24, KLHL28, KLHL36, KLHL8, KLK4, KPNA7, KRT16, KRT17, KRT81, KRT86, KRTCAP3, KYAT1, LACTB, LAMB2, LAMC2, LAMTOR4, LARP1B, LARP4B, LARP6, LATS2, LAYN, LCAT, LCOR, LCP1, LDAF1, LDLR, LEMD1, LEMD3, LENG8, LGALSL, LIAS, LIF, LIPG, LMOD3, LMTK3, LNX2, LONRF1, LOXL4, LPAR5, LPAR6, LPCAT4, LPIN1, LRATD2, LRCH4, LRIG2, LRRC28, LRRC32, LRRC41, LRRC73, LRRC75B, LRRC8A, LRRFIP1, LSMEM1, LSS, LTB, LTBP4, LTBR, LY6G6C, LYN, LYPD3, MAD2L2, MAFF, MAFG, MAGT1, MAP1LC3B, MAP1S, MAP2K2, MAP2K7, MAP3K1, MAP3K11, MAP3K13, MAP3K9, MAPK1, MAPK3, MAPKBP1, MARCKSL1, MARVELD3, MBD4, MBIP, MBOAT2, MDK, MEF2D, METTL21A, METTL25B, METTL9, MFGE8, MFSD11, MGRN1, MIB1, MICA, MICAL2, MICB, MID1IP1, MIGA1, MIGA2, MINDY2, MKNK2, MLF1, MLXIPL, MMD, MMP1, MMP10, MMP12, MMP13, MMP7, MMP9, MNT, MPZL2, MRPL49, MSL1, MSMO1, MT1F, MT1G, MT1X, MTA3, MTCH1, MTF1, MTHFR, MTURN, MUC20, MVD, MVK, MXD1, MYH14, MYO18A, N4BP1, N4BP2, NANOS3, NARF, NAV2, NBEAL2, NBL1, NCF2, NCK1, NDE1, NDEL1, NDRG2, NDST1, NECAP2, NECTIN2, NECTIN4, NEDD4L, NELFA, NES, NEU1, NEURL3, NFE2, NFIL3, NFKBIA, NFKBID, NFKBIE, NHSL3, NIBAN1, NINJ1, NISCH, NLRP8, NMB, NOTCH3, NOXO1, NPC1, NPL, NPLOC4, NR1H2, NRBF2, NRBP1, NRG2, NSDHL, NTAQ1, NTRK1, NUAK2, NUDCD3, NUFIP2, NUPR1, OAT, OCEL1, OGFR, OGFRL1, OLR1, ORAI1, ORAI3, OSBP2, OSBPL11, OSBPL8, OSER1, OVGP1, P2RX4, PACS1, PANK3, PANX2, PAPLN, PAPPA, PARP2, PATJ, PAX9, PBX2, PBX4, PCGF1, PCGF2, PCSK9, PDGFB, PDK3, PDLIM1, PDZK1IP1, PEA15, PEDS1, PEDS1-UBE2V1, PELI1, PFKFB2, PFKL, PGAP6, PGGHG, PGLYRP4, PGM2, PGM2L1, PHACTR3, PHF1, PHF13, PHF20, PHLDA2, PHLDA3, PHYHD1, PI4K2A, PIAS1, PIAS4, PIEZO1, PIK3IP1, PIM1, PIM2, PINK1, PIP4K2B, PIP4P1, PISD, PITPNM1, PJA2, PKNOX1, PKP1, PKP2, PLA2G2A, PLA2G4B, PLAU, PLAUR, PLCH2, PLD2, PLEK2, PLEKHA4, PLEKHG6, PLEKHH2, PLEKHM1, PLEKHM2, PLK3, PLPP1, PLPPR2, PLXDC2, PLXNA3, PLXNB1, PNCK, PNPLA2, PNPLA7, POFUT2, POLD4, POLG, POLR1D, POLR1H, POMZP3, PORCN, PPDPF, PPIL6, PPM1J, PPP1R13L, PPP1R15A, PPP1R18, PPP2R2A, PPP2R5A, PPP2R5B, PPP3CC, PRG2, PRICKLE3, PRKAB2, PRKCI, PRKD2, PRMT2IP, PRODH, PROSER2, PRPF3, PRRC2B, PRRG4, PRSS22, PRSS3, PRSS8, PRXL2A, PSG1, PSTPIP2, PTAFR, PTPN14, PTPN3, PTPRF, PTPRR, PUS10, PXDN, PXN, PYROXD2, QRFPR, R3HDM4, RAB11FIP4, RAB11FIP5, RAB22A, RAB24, RAB2A, RAB31, RAB32, RAB33B, RAB43, RAB8B, RABAC1, RABGGTB, RAC3, RAD51AP2, RAD9A, RAET1L, RAI14, RANBP3, RAP1GAP, RASD1, RASL12, RAX2, RBM33, RBM38, RBPMS, RCE1, RDH11, REEP4, REL, RELA, RELB, REM2, REV1, RFNG, RGCC, RGL2, RGMA, RGS10, RHBDF1, RHBDL1, RHBDL2, RHCG, RHOF, RHOG, RHOQ, RHOV, RHPN2, RILPL2, RIMKLB, RIMOC1, RIPK2, RIPOR1, RIT1, RMC1, RMND5A, RNASE4, RNASE7, RNASEK, RND1, RND3, RNF144B, RNF169, RNF19B, RNF24, RNF39, RNF44, RNPEP, RO60, RPL14, RPTN, RRAGC, RRAS, RRP8, RSBN1, RTN4R, RYBP, S100A13, S100A14, S100A16, S100A8, S1PR5, SAA1, SAA2, SAA4, SAFB2, SALL4, SAMD4B, SAMD8, SAT1, SAT2, SAV1, SBNO2, SBSN, SCEL, SCN2B, SCNN1G, SCX, SDC4, SEC13, SEC14L2, SEC22A, SEC31A, SELENOW, SEMA3E, SEPTIN11, SERGEF, SERINC2, SERPINA3, SERPINB1, SERPINB10, SERPINB3, SERPINB4, SERPINB7, SERTAD2, SESTD1, SETX, SEZ6L2, SFN, SFTPD, SH2D3A, SH3BP1, SH3BP4, SH3PXD2A, SH3YL1, SHPK, SHROOM4, SIAE, SIK1, SIN3B, SIPA1, SIX4, SLC12A4, SLC16A12, SLC16A3, SLC16A5, SLC19A2, SLC1A5, SLC20A1, SLC24A5, SLC25A1, SLC25A23, SLC25A25, SLC25A28, SLC25A29, SLC25A36, SLC25A37, SLC27A1, SLC29A1, SLC2A1, SLC2A3, SLC30A3, SLC31A2, SLC39A2, SLC41A1, SLC44A4, SLC49A4, SLC50A1, SLC5A1, SLC75A1, SLC9A5, SLC9A8, SLCO3A1, SLPI, SLX1A, SMAD3, SMIM29, SMNDC1, SMOX, SMTN, SNAPC2, SNTA1, SNX33, SOCS2, SOD2, SOX4, SOX9, SP1, SPACA6, SPEN, SPIN4, SPINDOC, SPINK1, SPINT1, SPIRE1, SPIRE2, SPRR1A, SPRR1B, SPRR2A, SPRR2D, SPRR2E, SPRR2F, SPRR2G, SPSB3, SPTA1, SQLE, SQOR, SQSTM1, SREBF1, SRPX, SRSF4, SSTR2, ST14, ST3GAL3, ST3GAL4, ST6GALNAC6, STAP2, STARD10, STARD3, STAT5A, STK35, STK4, STK40, STOM, STON1, STRA6, STX11, STX12, STX1A, STXBP2, SUGP2, SUPT5H, SUSD6, SYF2, SYNGR3, TAB3, TAF1D, TAOK1, TAPBP, TAPT1, TARS2, TBC1D10A, TBC1D14, TBC1D15, TBC1D17, TBC1D22B, TBC1D3G, TBC1D3I, TBC1D8, TBX19, TCEAL3, TCF20, TCIRG1, TCP10L, TCP11L2, TDRD1, TEAD3, TEF, TENM4, TENT5B, TENT5C, TERF2IP, TESK2, TFE3, TFPI2, TGFB1I1, TGM5, THBS3, THSD4, TIAL1, TICAM1, TICAM2, TINAGL1, TINF2, TIPARP, TJP2, TLCD1, TLE2, TLE3, TMBIM1, TMC4, TMC6, TMEM106A, TMEM11, TMEM120A, TMEM132A, TMEM140, TMEM154, TMEM17, TMEM171, TMEM176A, TMEM178A, TMEM184B, TMEM185A, TMEM214, TMEM219, TMEM231, TMEM248, TMEM40, TMEM41B, TMEM44, TMEM51, TMEM63B, TMEM79, TMEM86B, TMEM8B, TMEM9, TMEM91, TMOD1, TMPRSS4, TMUB1, TNF, TNFAIP1, TNFAIP2, TNFAIP3, TNFRSF10A, TNFRSF10B, TNFRSF12A, TNFRSF1A, TNFRSF6B, TNFSF13B, TNFSF9, TNIP1, TNIP2, TNNT1, TNPO3, TOB1, TOM1, TOM1L2, TOP6BL, TOR2A, TOR4A, TP53, TP53INP1, TP53INP2, TPCN1, TPRA1, TPST1, TPST2, TRAF2, TRAFD1, TRAK1, TRIB3, TRIM11, TRIM25, TRIM29, TRIM38, TRIM47, TRIP10, TRPM4, TSC22D1, TSC22D3, TSC22D4, TSPAN31, TSPAN5, TSPAN7, TSPAN9, TTC19, TTC39C, TTC9, TTLL12, TTLL3, TUBB2B, TUBG2, TXNIP, TYMP, UAP1, UBALD2, UBAP1, UBD, UBE2H, UBFD1, UBR2, UBR4, UBTD1, UBXN4, UBXN6, UGCG, ULBP2, UNC119B, UNC5B, UPK3B, USP49, VAMP3, VAMP4, VAMP5, VASN, VAT1, VGLL4, VPREB3, VPS18, VPS37D, VSIG8, VWF, WASF2, WBP2, WDFY1, WDR19, WDR33, WDR37, WDR48, WFDC2, WHAMM, WHR1, WIPI1, WNK2, WNK4, WNT4, WNT7A, WNT7B, XAB2, XBP1, XDH, XPC, XRCC2, YBX2, YIPF6, YPEL3, YWHAG, ZBTB43, ZBTB46, ZBTB5, ZDHHC1, ZDHHC18, ZFAND3, ZFP36L1, ZFP64, ZFYVE1, ZFYVE19, ZFYVE27, ZKSCAN1, ZMAT3, ZMYM5, ZMYND15, ZNF106, ZNF133, ZNF14, ZNF143, ZNF165, ZNF211, ZNF223, ZNF341, ZNF385A, ZNF394, ZNF467, ZNF486, ZNF524, ZNF526, ZNF549, ZNF562, ZNF581, ZNF609, ZNF69, ZNF738, ZNF766, ZNF775, ZNF823, ZNF841, ZP3, ZPR1, ZRSR2, ZSWIM8, ZUP1, ZYX
Column: oncotarget-03-132-s001.xls-expression_data-genes_downregulated_after_p53_silencing; oncotarget-03-132-s001.xls-Sheet1-SYMBOL_1
Caption: run in parallel (see Methods). The lists of locations and transcription Units are in **Supplementary Tables 1**

Genes (1455): ABCA1, ABCB10, ABCC4, ABCC5, ABCE1, ABCG2, ABHD15, ABHD17B, ACACB, ACAD9, ACADM, ACAT1, ACE2, ACOT11, ACOT13, ACP1, ACP2, ACP6, ACTL6A, ACTR10, ACTRT3, ADAM10, ADAM23, ADAM9, ADGRL2, ADH7, ADI1, ADISSP, ADSL, AEN, AGA, AGAP3, AGPAT5, AGR2, AHNAK2, AIMP2, AKR1B10, AKR1B15, AKR1C3, ALDH1A1, ALDH3A1, ALDH3A2, ALDH9A1, ALG14, ALG6, ALG8, ALKBH8, ALYREF, ANAPC13, ANAPC15, ANAPC5, ANAPC7, ANGEL2, ANKMY2, ANKRD1, ANKRD26, ANKRD33, ANLN, ANO1, ANTXR1, ANXA1, ANXA10, ANXA4, ANXA8, ANXA8L1, ANXA9, AP1M1, AP1S1, AP2S1, AP3B1, AP4E1, AP5M1, AP5S1, APEX1, API5, APIP, APOO, ARHGDIB, ARID5B, ARL14, ARL14EP, ARMC7, ARPC3, ARRB1, ARV1, ASB13, ASB9, ASF1A, ASF1B, ASPM, ATAD2, ATF5, ATIC, ATL1, ATL3, ATOSA, ATP1B3, ATP2C1, ATP5F1A, ATP5F1C, ATP5MC1, ATP5MC3, ATP5MF, ATP5PB, ATP5PF, ATP5PO, ATP6AP2, ATP6V0E2, ATP7A, ATPAF1, ATPAF2, AUNIP, AURKA, AURKB, B4GALT4, B4GALT7, B9D1, BAMBI, BANF1, BBS10, BCAT1, BCCIP, BCL2L12, BCLAF1, BLM, BLOC1S1, BMP3, BMP7, BMPR2, BNIP3, BOP1, BORA, BORCS7, BPNT2, BRAT1, BRCA1, BRCC3, BRIX1, BRMS1L, BSCL2, BTF3L4, BUB1, BUB1B, BYSL, C10orf88, C12orf43, C1QBP, C1orf53, C1orf74, C2CD5, C2orf42, C5, C7orf25, C9orf152, CAAP1, CACUL1, CALB1, CALD1, CALHM3, CALM1, CALM3, CAND1, CAP2, CARMIL1, CARS2, CASP6, CAT, CAV1, CBX5, CCDC106, CCDC138, CCDC71, CCDC77, CCDC85A, CCDC86, CCL5, CCN2, CCNA2, CCNB1, CCNB2, CCNC, CCND1, CCND3, CCNF, CCT2, CCT3, CCT5, CCT6A, CCT7, CCZ1B, CD109, CD44, CDC123, CDC14B, CDC20, CDC25A, CDC25C, CDC42EP3, CDC45, CDC7, CDCA2, CDCA3, CDCA5, CDCA7, CDCA7L, CDCA8, CDH2, CDIN1, CDK13, CDK2AP1, CDK4, CDK5RAP2, CDKN3, CDT1, CEACAM6, CENPA, CENPB, CENPE, CENPF, CENPK, CENPM, CENPN, CENPU, CEP128, CEP15, CEP41, CEP43, CEP55, CEP70, CEP78, CERS6, CFAP300, CFAP410, CFH, CHAF1B, CHAMP1, CHD1L, CHEK1, CHLSN, CHMP2B, CHPT1, CHST3, CHSY1, CHURC1, CIAO2A, CISD1, CITED2, CKAP2, CKAP2L, CKMT1A, CKS1B, CLASP2, CLBA1, CLCA2, CLDN8, CLEC16A, CLEC3A, CLMB, CMC1, CMPK2, CMSS1, CNIH1, CNKSR3, CNPY2, CNST, CNTNAP2, CNTRL, COA3, COA5, COBL, COL4A1, COL4A5, COMMD7, COPS3, COPS5, COPS7A, COPZ2, COQ2, COQ3, COQ5, COQ6, COTL1, COX20, COX7B, COX8A, COXFA4, CPOX, CPSF3, CPSF6, CRELD2, CRIM1, CRNKL1, CRTAP, CSE1L, CSNK1A1, CST3, CSTF2, CTPS1, CTSC, CTSD, CTSL, CTSV, CTTN, CWC27, CXCL6, CYB5D1, CYB5D2, CYC1, CYCS, CYP2J2, CYP4V2, DAPK1, DARS2, DBNL, DBR1, DCLRE1A, DCPH1, DCPS, DCTPP1, DDAH1, DDHD2, DDIAS, DDX1, DDX10, DDX18, DDX39A, DDX46, DDX54, DDX60, DECR1, DEPDC1B, DERPC, DGLUCY, DHX16, DHX29, DHX35, DHX37, DHX9, DIAPH3, DIS3L, DKC1, DKK1, DLAT, DLD, DLGAP5, DMAP1, DNAAF10, DNAAF2, DNAJA3, DNAJA4, DNAJC10, DNAJC11, DNAJC19, DNAJC9, DNMT1, DOCK11, DOCK8, DOLPP1, DPAGT1, DPCD, DPH2, DPP3, DPY19L1, DPY19L4, DPYD, DPYSL3, DROSHA, DSC3, DSCC1, DTD2, DTL, DUSP2, DUT, DYNLL1, DYNLT2B, E2F2, E2F4, E2F7, EARS2, EBNA1BP2, ECHDC2, ECT2, EDIL3, EDRF1, EEF1B2, EEF2K, EEIG2, EFNB2, EGR2, EHF, EHHADH, EID2, EIF2AK2, EIF2B1, EIF2B3, EIF3CL, EIF4G2, EIF5A, EIPR1, ELAC2, ELOVL6, ELP6, EMC1, EMG1, ENO1, ENOSF1, EPCAM, EPDR1, EPHA4, EPHX1, EPHX4, EPN3, EPRS1, EPSTI1, ERAL1, ERCC6L2, ERGIC2, ERH, EXD2, EXOSC2, EXOSC3, EXOSC9, EXTL2, F8A1, FAABTP, FAIM, FAM120AOS, FAM162A, FAM216A, FAM50B, FAM76B, FANCG, FANCI, FARS2, FASTK, FASTKD1, FASTKD2, FASTKD3, FASTKD5, FBL, FBN2, FBP1, FBXO28, FBXO5, FBXW9, FECH, FEN1, FERMT1, FERRY3, FH, FIBP, FIGNL1, FIRRM, FJX1, FKBP3, FLOT2, FOXM1, FOXQ1, FOXRED1, FRMD3, FRMD4A, FUBP1, FUS, FUT4, FZD2, FZD6, G3BP1, GALNT18, GART, GATB, GATD3, GBA1, GCLC, GCLM, GET1, GFM1, GFM2, GGCT, GGCX, GGT6, GHITM, GINS2, GINS3, GLB1L2, GLE1, GLRX5, GMNN, GNA12, GNAQ, GNG10, GNG12, GNPAT, GOLIM4, GOLM2, GON7, GOT1, GPAA1, GPAM, GPATCH2, GPATCH4, GPD1L, GPER1, GPHRA, GPHRB, GPR180, GPS1, GPSM2, GPT2, GRHL2, GRSF1, GRWD1, GSPT1, GTF2H1, GTF2H3, GTF3A, GTSE1, GUF1, H2AC6, H2AX, H2BC11, H2BC12, H3C10, H4C14, H4C15, H4C8, HACD3, HADH, HAND1, HARS1, HAT1, HAUS7, HCFC1, HDAC1, HDDC2, HDDC3, HDHD2, HDHD5, HEATR1, HECW2, HELLS, HERC2, HERC5, HERC6, HES5, HIGD1A, HIKESHI, HINT2, HIRIP3, HJURP, HLTF, HMGB2, HMGB3, HMGCS2, HMGN2, HMMR, HNRNPA2B1, HNRNPAB, HNRNPH1, HNRNPK, HNRNPM, HOXB7, HPDL, HPF1, HPGD, HPRT1, HPS6, HS3ST1, HSD17B10, HSP90AA1, HSPA8, HSPD1, HSPE1, HSPH1, HTRA1, HYLS1, IARS2, IDE, IDH1, IDNK, IFI27, IFI35, IFI44, IFI44L, IFI6, IFIT1, IFIT3, IFNAR1, IFT27, IFT56, IFT57, IFT70A, IFT74, IL6, ILF3, IMMT, IMP3, INO80, INTS14, INTS2, INTS7, INTS9, IPO11, IPO5, IPO7, IREB2, ISG15, ISOC2, ITGB1BP1, IVD, JMJD8, JPT1, JRKL, KCNS3, KCTD3, KIF11, KIF14, KIF20A, KIF20B, KIF23, KIF2C, KIF4A, KIF5B, KIFAP3, KIFBP, KIFC1, KLF10, KLF5, KLHL20, KLHL3, KLHL42, KLHL9, KLK13, KLK5, KLK6, KLK8, KNSTRN, KNTC1, KPNA2, KRCC1, KRR1, KRT1, KRT15, KRT4, KRT6A, L3HYPDH, LACTB2, LAMA4, LAMB1, LAMP1, LAMTOR1, LANCL1, LANCL2, LAP3, LARS1, LARS2, LCMT2, LDHA, LDHB, LEO1, LEPROTL1, LFNG, LGALS3BP, LGR4, LIAT1, LIMCH1, LIN7C, LMAN2L, LMBR1, LMNA, LMNB1, LMNB2, LMO2, LMO4, LPAR1, LRPPRC, LRRC14, LRRC40, LRRC56, LSM4, LSM5, LTN1, LTV1, LXN, LYAR, LYPLAL1, LYRM7, LYSMD4, M6PR, MAD2L1, MAEA, MAFB, MAGOH, MAGOHB, MAK16, MAL, MALL, MAMDC2, MAN2B2, MAP3K8, MAPK13, MARS2, MAT2A, MCCC1, MCM10, MCM3, MCM4, MCM5, MCM6, MCM7, MCRIP2, MCRS1, MDC1, MDFIC, MDH1, MDP1, MECOM, MED22, MED27, MED4, MELK, METTL25, METTL3, MFSD1, MGST2, MICOS13, MICU2, MIER3, MINDY3, MIPEP, MIX23, MKI67, MLH1, MLKL, MLYCD, MMACHC, MND1, MNS1, MPPED2, MRM3, MRPL1, MRPL11, MRPL12, MRPL15, MRPL16, MRPL17, MRPL19, MRPL20, MRPL21, MRPL23, MRPL24, MRPL3, MRPL35, MRPL40, MRPL45, MRPL46, MRPL47, MRPL51, MRPL52, MRPL58, MRPS11, MRPS16, MRPS17, MRPS23, MRPS27, MRPS28, MRPS33, MRPS35, MRPS7, MRPS9, MRS2, MSANTD4, MSL3, MSRB1, MSTO1, MTA2, MTBP, MTERF3, MTFR2, MTG1, MTHFD1, MTNAP1, MTPAP, MUC1, MX1, MX2, MXRA5, MYH10, MYO5C, MYOF, N4BP2L2, NAA38, NABP1, NAGPA, NAP1L1, NAT10, NAXE, NBN, NCAPD2, NCAPD3, NCAPG, NCAPG2, NCBP1, NCBP3, NCKAP1, NCLN, NCOA5, NDC80, NDFIP2, NDRG3, NDUFA11, NDUFA6, NDUFA8, NDUFA9, NDUFAB1, NDUFAF4, NDUFAF6, NDUFB2, NDUFB3, NDUFB5, NDUFB6, NDUFB7, NDUFB9, NDUFS3, NEDD1, NEDD8, NEFL, NEK2, NEK7, NEMP1, NETO2, NFE2L2, NICN1, NIP7, NME1, NME1-NME2, NOC3L, NOL11, NOLC1, NOMO3, NOP16, NOP56, NOP58, NQO1, NR2F1, NR2F2, NSF, NSMAF, NSMCE4A, NSUN2, NT5DC1, NT5DC2, NT5E, NUCLEOLIN, NUDT14, NUDT21, NUDT5, NUP133, NUP35, NUP37, NUP42, NUP54, NUP85, NUP93, NUSAP1, OAS1, OAS2, OAS3, OASL, OGT, OIP5, OLFM4, OPN3, ORC2, OSGEP, OSMR, P2RX6, P2RY11, P3H2, PA2G4, PABIR2, PAFAH1B1, PAGR1, PAICS, PAK1IP1, PAPOLA, PAPSS2, PARM1, PARP1, PARP4, PARPBP, PARVA, PAXIP1, PBK, PCCB, PCDH7, PCF11, PCGF6, PCMTD2, PCNT, PCNX4, PCSK5, PCSK7, PCTP, PDCD2, PDCL, PDCL3, PDE4D, PDHB, PDHX, PDSS1, PDXP, PEBP1, PEPD, PEX11B, PEX11G, PFAS, PFDN6, PFKFB3, PFKFB4, PGAM1, PGAM4, PGBD1, PGK1, PHB1, PHTF1, PIBF1, PIERCE1, PIGK, PIGM, PIGQ, PIK3CB, PIMREG, PIN4, PKD2, PKM, PKMYT1, PLA2G10, PLA2G4A, PLA2G4F, PLAGL2, PLCL2, PLEKHF2, PLGRKT, PLIN2, PLK1, PLK4, PLOD2, PLXNA2, PNO1, PNPLA4, PNPO, POC1A, POGLUT1, POGLUT3, POLA1, POLA2, POLDIP2, POLE2, POLE4, POLQ, POLR1F, POLR2F, POLR2L, POLR3B, POLR3K, PON2, POP1, PPFIBP2, PPIL1, PPM1H, PPP1R10, PPP1R11, PPP1R13B, PPP1R3F, PPP2R5E, PPP3CB, PPP4R3B, PPT1, PPT2, PRC1, PRDX2, PRDX3, PRDX4, PRDX6, PREPL, PRIM1, PRKAR1B, PRKCA, PRKDC, PRMT3, PRMT6, PRPS1, PRR15L, PRRC2C, PRTFDC1, PSMA1, PSMA2, PSMA3, PSMA4, PSMA5, PSMB6, PSMB7, PSMC3, PSMC4, PSMC5, PSMD1, PSMD14, PSMD2, PSME2, PSME3, PSME4, PSMG1, PSPH, PTBP2, PTEN, PTGES2, PTHLH, PTPN13, PTPN20, PTPN4, PTS, PTTG1, PUDP, PUM3, PUS1, PUS7, PYCR2, QDPR, QNG1, RAB10, RAB11A, RAB11FIP2, RAB15, RAB17, RAB40B, RABEP1, RABEPK, RABL3, RACGAP1, RAD51AP1, RAN, RANBP1, RB1, RBBP9, RBM23, RBM3, RBM45, RBMX, RDH10, RDH14, REEP1, REEP3, REEP5, RELCH, REX1BD, RFC3, RFC4, RFC5, RFWD3, RFX1, RGS2, RGS7, RHOBTB3, RHOU, RIDA, RIF1, RIGI, RIN2, RMI2, RNASEH2A, RNASET2, RNFT1, RNFT2, ROMO1, RPA3, RPAP2, RPL22, RPL26L1, RPL29, RPN2, RPP40, RPS21, RPS23, RPS7, RPUSD2, RPUSD4, RRM1, RRM2, RRP15, RRS1, RSAD2, RSBN1L, RTN4IP1, RUVBL1, RWDD4, RXYLT1, S100A2, S100A4, SAAL1, SAC3D1, SACK1D, SAMD9, SAMD9L, SAPCD2, SARS2, SASH1, SCAF8, SCARB1, SCO1, SDAD1, SDF2L1, SDHAF3, SEC11C, SEMA4D, SEMA5A, SEPHS1, SERPINB5, SETD6, SETMAR, SF3B4, SFPQ, SFXN4, SGPL1, SGPP1, SH3BGRL, SHMT1, SHROOM2, SHTN1, SIK3, SIPA1L2, SIVA1, SKA1, SKA3, SKIC3, SKIC8, SLC12A9, SLC15A3, SLC1A3, SLC25A11, SLC25A12, SLC25A13, SLC25A15, SLC25A24, SLC25A39, SLC25A4, SLC25A46, SLC29A3, SLC2A4RG, SLC33A2, SLC35B1, SLC35E3, SLC35G1, SLC38A6, SLC38A9, SLC39A10, SLC39A3, SLC39A6, SLC39A9, SLC44A1, SLC44A3, SLC45A3, SLC71A2, SLC7A5, SLCO2A1, SLFN11, SLFN12, SLIRP, SLK, SLX4, SMAD6, SMAP2, SMARCA4, SMARCAD1, SMARCE1, SMC2, SMC4, SMC6, SMCO4, SMPDL3A, SNAPC3, SNCG, SNF8, SNRNP25, SNRNP40, SNRPC, SNRPD1, SNRPF, SNX14, SNX5, SNX7, SOD1, SORD, SP100, SPA17, SPC24, SPC25, SPDL1, SPHK2, SPRTN, SPRYD4, SPTBN1, SPTLC3, SRBD1, SREK1, SRGAP1, SRM, SRP14, SRP9, SRPRB, SRR, SRRT, SRSF1, SRSF3, SSBP1, SSR1, SSRP1, STAG1, STAM2, STAMBPL1, STAT1, STC1, STC2, STIL, STING1, STRN3, STT3A, STX2, STX6, STXBP5, SUB1, SUCLA2, SUCLG1, SUMF1, SUMO3, SUPT16H, SUV39H1, SYBU, SYK, SYNCRIP, TACC3, TACO1, TAF15, TAF2, TAF4, TAF9B, TARBP1, TARBP2, TASP1, TBC1D31, TBC1D4, TCEA1, TCHH, TCP1, TCTN3, TEDC1, TEDC2, TENT5A, TEX2, TEX30, TFAM, TFB2M, TFCP2, TFDP1, TGFBR2, TGFBR3, THAP10, THAP12, THBS1, THNSL1, THOP1, THRAP3, TIGAR, TIGD5, TIMCC, TIMELESS, TIMM10, TIMM21, TIMM22, TIMM23, TIMP3, TIPIN, TK1, TMCO1, TMED10, TMED7, TMEM14A, TMEM14B, TMEM175, TMEM177, TMEM185B, TMEM209, TMEM230, TMEM237, TMEM250, TMEM45B, TMEM47, TMEM67, TMEM97, TMEM9B, TMPRSS11E, TMT1A, TMTC3, TMX2, TOMM22, TOMM40, TOMM5, TOMM70, TOP2A, TOP2B, TOR1A, TOR1AIP1, TOR3A, TPCN2, TPGS2, TPM1, TPRKB, TPX2, TRAK2, TRAM2, TRIB2, TRIM2, TRIM22, TRIM32, TRIM5, TRIM68, TRIP13, TRMO, TRMT13, TRMT5, TROAP, TRUB1, TRUB2, TSEN15, TSEN2, TSNAX, TSPAN6, TSPAN8, TSPYL5, TTC27, TTC31, TTC5, TTF2, TTK, TTL, TUBA1A, TUBA1B, TUBA1C, TUBB, TUBB3, TUBB4B, TUBG1, TUBGCP5, TWF1, TXLNA, TXNDC17, TXNDC9, TXNRD1, TYMS, TYSND1, TYW2, TYW3, U2AF2, UBA3, UBASH3B, UBE2A, UBE2C, UBE2D2, UBE2D4, UBE2N, UBE2Q1, UBE2T, UBE3B, UBE3C, UBQLN3, UCHL3, UCHL5, UGT1A6, UGT1A8, UPRT, UQCC2, UQCR10, UQCRB, UQCRQ, URB2, UROD, UROS, USP16, USP18, USP5, UTP14A, UTP14C, UTP15, UTP4, VARS1, VAV3, VBP1, VMA12, VOPP1, VPS29, VPS36, VRK1, VTCN1, WASHC5, WDCP, WDR12, WDR18, WDR36, WDR4, WDR77, WFS1, WNT11, XAF1, XPO1, XPOT, XRCC5, XXYLT1, YAE1, YWHAB, ZBED5, ZBED8, ZC3H4, ZC3HC1, ZCCHC14, ZCWPW1, ZDHHC14, ZDHHC6, ZFHX3, ZFP3, ZFP90, ZMPSTE24, ZMYM4, ZNF12, ZNF17, ZNF207, ZNF215, ZNF248, ZNF30, ZNF362, ZNF428, ZNF45, ZNF462, ZNF480, ZNF511, ZNF512, ZNF594, ZNF605, ZNF679, ZNF792, ZNG1E, ZNHIT2, ZNHIT6, ZSCAN31, ZSCAN5A, ZWILCH, ZZZ3
Column: oncotarget-03-132-s001.xls-expression_data-genes_upregulated_after_p53_silencing; oncotarget-03-132-s001.xls-Sheet1-SYMBOL_7
Caption: run in parallel (see Methods). The lists of locations and transcription Units are in **Supplementary Tables 1**

Paper: PMC3326644 (part 2 of 4)
